Paper: PMC7145053
Gene lists read by software from the paper's tables and supplementary files (Rummagene). Names were converted to human gene symbols, whatever the organism studied; row order is not kept.

Column: ct9-11-e00136-s010.docx-0-Gene_Name
Caption: SUPPLEMENTARY MATERIAL
Genes (15): CASZ1 COMP CXCL8 ETV5 JAML JUND LARGE2 MEPCE MNT OTUD5 PDGFB PER1 PIK3CD PRR5 SLC22A7

Column: ct9-11-e00136-s007.docx-0-Gene_Name
Caption: SUPPLEMENTARY MATERIAL
Genes (7): AGFG2 ELMO1 FBRSL1 JADE1 PLEKHH3 SNX32 TICRR

Column: ct9-11-e00136-s006.docx-0-Nearest_Gene_Name
Caption: SUPPLEMENTARY MATERIAL
Genes (75): ABTB2 ASB8 ATL2 BACE2 BTAF1 CCDC71L CCDC86 CCR3 CMKLR1 CRLF2 CXCR4 CYP26B1 DNAH10 DOK2 E2F1 EGFL7 FAM124B FBP1 FLNB FOXN2 GNS GRID1 HSD3B7 IL33R IL34 IL5RA INPP1 ITPR2 KCNH2 KCNIP2 KIF16B LYZL4 MARCHF1 MECP2 MED16 MINAR1 MRO PARP11 PDE4A PDIA2 PLAAT5 PNPLA1 PRDM1 PRMT2IP PRSS33 PTGDR2 PWWP2B RAD51AP2 RHOQ RPL6 RPS6KA3 RUFY1 SERHL2 SERINC5 SIGLEC8 SLC16A14 SLC29A1 SLC39A4 SLC4A8 SNX20 SORD SP3 SYNE1 THUMPD1 TIMP3 TLE6 TLR5 TMED3 TTC7B TTI1 VTI1B ZBTB42 ZBTB49 ZNF511 ZNF658

Column: ct9-11-e00136-s008.docx-0-Gene_Name
Caption: SUPPLEMENTARY MATERIAL
Genes (177): ACSF3 ADGRE1 ADSL AGPAT4 ALAS1 APBB1IP APCDD1 ARHGAP12 ARHGAP25 ARHGAP45 ARMC9 ATP8B2 BCL11B BMPR1B CAP1 CASP8 CCDC149 CCDC170 CCR3 CCR7 CD28 CD300LB CD48 CD6 CD84 CELF2 CHAC2 CHMP3 CHST11 CLEC2D CLSTN1 CNR2 CREB3 CRLF3 CSF1 CXCR4 CYP4F2 CYTIP DENND4A DHRS7B EMP3 EPS8L3 ETS1 EVI2A EVI2B EVL EYA3 F5 FAM9C FFAR2 FGD5 FNBP1 FYB1 GFI1B GIMAP7 GIMAP8 GNA12 GPBAR1 GPM6A GPNMB GPR17 GPR183 GTF2IRD2B HASPIN HECA HELB HIVEP2 HMX1 HTR1F ICOS IKZF1 IL5RA IL7R ISL2 ITK ITM2B ITPKB JAML KCNIP1 KDM4B KLF4 KRT80 LEPROTL1 LYZL4 MAP3K5 MED16 MED4 MEGF6 MGAT4A MKRN3 MLC1 MPO MPP7 MPV17L2 MRGPRD MTFR1 MXI1 MYH9 MYO7A NAA20 NAIF1 NCOR2 NDRG1 NHLH2 NKAIN2 NOSIP NR2E1 P2RY10 PBLD PCNX1 PDCL3 PHACTR3 PIM1 PIP4K2A PITPNC1 PKIG POLR2J2 PPP1R2 PPP2R5C PRKCB PRKCQ PRMT2IP PTEN RASA3 RCAN3 RELB RGS1 RGS18 RHOBTB1 RHOH RIPOR2 RNASET2 RNF103 RNF144A RNF223 RPS6KA3 RTL5 SARAF SCN2B SCN9A SEMA4D SERINC5 SHROOM4 SIGLEC8 SIN3B SLC24A4 SLC38A1 SMAP2 SP4 SSH2 ST14 ST3GAL1 ST8SIA1 STEAP1B STK17A TAFA2 TANC1 TGFBR2 THEM4 TMEM116 TMEM132E TMEM156 TMEM270 TMIGD3 TMSB4X TNS3 TSC22D3 TTC39C TXN2 UBAC1 UQCC4 USP36 ZC3HAV1 ZFHX3 ZNF135 ZNF606 ZSWIM2

Column: ct9-11-e00136-s011.docx-0-motif_alt_ID
Caption: SUPPLEMENTARY MATERIAL
Genes (42): E2F6 ELF5 ETV6 FOXA1 FOXB1 FOXC1 FOXC2 FOXD2 FOXG1 FOXK1 FOXK2 FOXL1 FOXO4 FOXP1 FOXP2 FOXP3 IRF1 KLF5 KLF9 MEF2A MEF2B MEF2C MEF2D MGA MNT MXI1 NR2F1 OTX1 RREB1 SP1 SP2 SP3 SP8 SPIB SPIC TBX1 TBX15 TCF4 TFEC USF1 ZNF263 ZNF384
